Paper: PMC12452656
Source: Rummagene, which extracts columns of genes from supplementary tables. Genes are given as human symbols even where the study used another organism, and not in the table's order.

Column: mmc1.pdf-0-S4
Genes (9): RPS13, RPS15, RPS16, RPS17, RPS18, RPS19, RPS20, RPS21, RPS5

Column: mmc1.pdf-1-S21
Genes (9): FAU, HTR1E, RPS23, RPS24, RPS25, RPS26, RPS27, RPS28, RPS29
